Source: Rummagene, which extracts columns of genes from supplementary tables. Genes are given as human symbols even where the study used another organism, and not in the table's order.

Genes (30): ACY1, ALDOB, APOA2, ARHGEF11, BAAT, CLIC2, CLU, F8, HLA-B, HMGXB3, HPX, IPO13, MBP, MFAP3L, MPRIP, NF1, NRGN, OXSR1, PCP4L1, PEBP1, PLG, RUFY3, SLC24A2, SMU1, TMEM167B, TMOD1, TOB1, TSPAN3, TUBA1A, ZNF365
Column: 1471-2334-11-34.nxml--SYMBOL
Caption: protein-protein interactions, we individually cloned the Env, PrM and Cap genes from a DENV2 [**1**]  Gene ID, Gene Symbol and common name for the proteins rescued from the two-hybrid assayACY1ALDOBAPOA2ARHGEF11BAATCLIC2CLUF8HLABHMGXB3HNHPXIPO13MBPMFAP3LMPRIPNF1NRGNOXSR1PCP4L1PEBP1PLGRUFY3SLC24A2SMU1TMEM167BTMOD1TOB1TSPAN3TUBA1AZNF365

Paper: PMC3037883
